Source: Rummagene, which extracts columns of genes from supplementary tables. Genes are given as human symbols even where the study used another organism, and not in the table's order.

Genes (9): CHD9, CHD8, CHD1, CHD5, CHD6, CHD4, CHD7, CHD3, CHD2
Column: APJCP-25-1547.nxml-Table_1-Criteria

Paper: PMC11318824
